Paper: PMC6382411
Gene lists read by software from the paper's tables and supplementary files (Rummagene). Names were converted to human gene symbols, whatever the organism studied; row order is not kept.

Column: mmc2.xlsx-Filtered_markers-gene
Caption: were conserved between control and butyrate macrophages (selected examples shown in Figure 3C, and **Table S1**)  Table S1. Cluster Marker Genes Common to Both Control and Butyrate Macrophages Refers to Figure 3
Genes (914): FIS1 CD3E KIF11 VPS28 PSMD4 PLTP RHNO1 UQCRC1 TMPO TIMMDC1 CORO1A EIF3M FCMR PCK2 RPL13 CTSB KPNB1 TSTD1 NDUFA9 TPT1 DBI TXNL1 MKI67 RER1 CFL1 CYTIP TCF19 ARPC3 NPC2 TXNDC17 SUCLG1 RPL14 PABPC1 RABAC1 RPL36 UQCC2 EMP1 FOXM1 ZFP36L2 TMBIM4 MTCH2 SAMSN1 RHOC CTSC MNDA HSPA8 RPN2 ATP6V1D MRPL13 TPX2 MT-ATP6 ARL6IP1 NDUFS5 REL ATP1B3 BLVRA MAFB PPA1 CCT8 CALM2 FAH PRDX4 IER3 AIMP1 DNASE2 NUDT5 ITGAM SGK3 ARHGAP24 DNAJC8 NAGK MANF NDUFB3 ARHGDIB HSPD1 RPL32 BCAS4 PBDC1 TRIR NUPR1 AURKB ASPHD1 CEP55 MATK RPS16 RPS21 ATP6AP2 EVL ATP5PO STAT1 CTSD ACOT13 CBR1 RPS23 ANLN CYC1 ATP6AP1 LAMP1 SERF2 DRAM1 RPL7A DHRS7 PSMB9 SERPINA1 SKP1 PEPD HSD17B10 ARPC5 LITAF SIRPA RBBP7 LEPROTL1 FABP3 FAM20C PSMA4 CCDC34 C1orf162 LIPA NDUFB6 RTRAF SPRED1 FTL GSTK1 SMC4 TNFSF13B PRDX1 COXFA4 S100A4 NUCB2 P2RY6 PDCD4 TIMP1 PRDX6 RNASET2 PSMA2 FRG1 NUDT1 LPCAT2 HMG20B LPL SGK1 CIB1 PLAUR CALR IMPDH2 RBM47 RPL7 CD53 UBASH3B NANS ASF1B DNAJC15 GTF3A PTTG1 EIF3F RPL37 IDH2 COMMD1 PSMC2 NDUFA12 PLXDC2 ACAP1 CD68 DAD1 TMEM208 MT-ND4 LGALS2 LAMP2 CD59 HSP90AA1 SH3BGRL3 SLC16A3 CD3D TNFRSF18 FAU SLC25A5 COPE EMC3 GRN OCIAD2 HMGB3 CD48 C1QA SPIB HLA-C CENPM LIMS1 CD79A ATP1B1 CD27 AIF1 SMCO4 LSM5 SSR4 GLUL ZDHHC12 GHITM SLC25A6 UBE2J1 MYBL2 GPX4 PCMT1 DUSP23 MGST2 DUSP4 RPL18 RPS7 LGALS1 ATP5F1A MYDGF TUBA1B PSMB1 TUBA1A TMSB4X PDIA3 RANBP1 RIN2 NDUFV1 RPL37A CCL2 DYNLL1 PSMB2 MTSS1 MSR1 VPS29 FBL SPG21 EIF3I FEN1 PEBP1 RPS3A STMN1 TUBB4B OAZ1 SAMHD1 RPS13 FBP1 CACYBP FUCA1 IL16 ARL6IP5 RPL34 MRPL40 RPL39L ROCK1 CCT4 AKR1A1 NDUFC2 CEBPA ITM2C C3 PSMC5 EIF3D ARPC1B SCARB2 DUSP3 RACK1 RHEB CD81 TKT CKAP4 LSM3 GSTO1 MGST3 ATF3 PPIB COX5A DNAJB11 CAPZB ALG5 LMNA RPS27 RPS2 EIF3G MT-ND5 RPS5 GYPC GSTP1 HP1BP3 SMC1A CD83 CYSTM1 ARHGAP18 RPS29 GMFG ANXA2 FADS1 NDUFB11 BIRC5 MYO1F MDH2 CCL22 CALM1 ATP6V0D1 PPP1CA FGD4 ATP6V1E1 NCOR2 TMEM219 SERPINB6 TIMM17A SPCS2 FCGR2A VSIG4 ANP32B C21orf58 TNS3 TALDO1 SERBP1 DUT PTMA VIM ARPC2 GCHFR REEP5 TIMP3 NDUFAB1 FXYD5 GSN RPS14 CCND1 DMXL2 PSMB5 PSME1 APOC1 CKS2 DEK PKM ID3 POLR2G RPS10 S100A10 ESD SSB FGR ATP6V1B2 SAP18 RPL31 RPL12 MT-CO3 SIL1 NDUFB9 CSTB RALA LRRC25 CLTA SSBP1 CREG1 SELENOP CTSZ TYMS CENPU DDOST RPL38 ACAT2 CARHSP1 AQP9 TNNI2 FNDC3B HLA-E RPL30 PDXK PSMB6 ORMDL2 NPL MRPL21 JAKMIP2 TMEM106C MGST1 PSMB3 MFSD1 FKBP3 CHMP2A NAP1L1 TMEM91 ZEB2 CCR7 ATP5F1C ATP5F1E SCPEP1 CCDC28B SNRPG LILRB4 GAS7 CYFIP1 GPNMB ITGB2 SNRPB RPL3 CCT7 LY6E SHCBP1 ADRM1 FCRL5 SLAMF8 CAPG TMEM205 ERP29 EIF3K CENPN HNRNPR LY96 CSF1R DTYMK UQCRC2 CD86 RPL26 RPS6 NCF1 PLD3 RAP2B TUBB NTAN1 LSP1 CSNK2B H2AZ2 RTN4 LYZ H2AZ1 RPS28 DPP7 TACC3 RPS17 RGCC UBE2S SEPTIN6 SRSF3 RPLP1 IL4I1 ATP5MC1 RPS11 TNFRSF4 KIF20B RBX1 BARD1 FGL2 PNOC CD58 ATP6V0E1 SLC1A3 STAB1 SDC3 COX5B HNMT S100A9 CYBA CXCL16 GET3 OAS1 MGLL TNFAIP2 CENPK HNRNPA1 LAPTM4A SMIM14 LAP3 UPP1 VAMP8 LCK HEXB UBC MRPS6 LMAN2 LCP1 CD9 NEU1 MT-CO1 STK4 BSG CCND2 TMEM243 RPL10A IFI6 RPL28 SAT1 SQOR PYCARD TSPAN4 HIF1A ENO1 CDKN3 KCTD12 CYCS RNF7 RNF181 CLCN7 CYP27A1 HAMP ANXA1 TSPO PSMB7 RPL27 CD74 PLEK PTAFR GPX1 CDC25B LRP1 MT-ND1 NCAPD2 SOD1 RPL36A NDUFS2 SNX2 ECHS1 MYL12B CSTA RPL39 RPS18 HEXA KPNA2 RPLP0 RPS9 CUTA NME1 HNRNPA2B1 PHACTR1 SPCS1 RPS3 RPS25 BRI3 TSC22D1 H4C3 MYL6 FAM111A TRAPPC4 RPS4X ANXA4 HLA-DQA1 CHCHD2 EEF1B2 RPL19 LRPAP1 RPL4 PSMB8 CCR1 RPS15A BLVRB OSBPL8 BRCA1 TNFRSF1A ZNF706 TMEM50A TGFBI SH3BGRL ARPC5L SLCO2B1 GNG5 ANP32E GTSE1 NUDC APLP2 HELLS PDIA6 MS4A4A CKLF ZFP36L1 RPL9 RAD51AP1 YBX1 H3-3B CST3 SOAT1 FAM111B BRI3BP UBA52 MZT2B FCER1G CCNA2 PSMD6 ACP5 ARRB2 PLIN2 TECR RPA3 TREM2 TCEAL4 POMP RPL27A RPL35 RPL13A NUMB EIF3E GAA ACTB CKS1B UBTD1 EMC7 RNASE1 RPSA RPL22L1 RIPOR2 SEPTIN1 RPLP2 HLA-DMB SRGN RPL8 BIRC3 PRXL2A CTSL HLA-DRA ALDH1A1 SIVA1 LYSET GLRX3 SVIP ACTR3 HNRNPA3 RAB1A ATAD2 PSMA1 S100A11 ACTG1 ASAH1 SNRNP25 SLC3A2 MT2A SNRPD2 HLA-DRB5 RPL18A MS4A1 CHI3L1 ZYX CENPF AP2S1 MT-ND2 APOE PLA2G7 H2AX GLA HMGN2 HLA-A SKA2 PGAM1 CD52 CLSPN DAB2 HLA-DPA1 HMGN1 RNASE6 LY86 PSMD7 HM13 VKORC1 CCNF CDK1 RPS15 IRAG2 SDSL TIMP2 COPZ1 EGR2 C5AR1 IL1RN COMMD6 RPL35A FTH1 ATP5F1B RNF130 SDHB NASP LIMD2 RPL11 PRC1 NCR3 RPL6 BCL2A1 ADH5 RPS19BP1 COPS6 CD4 NDUFS7 PPP1R7 GNB4 CCDC88A TMED10 CTSH BTF3 VAT1 PRDX5 BCAT1 FUCA2 HLA-DQB1 ITM2B HMGB2 MYL12A EMP3 NDUFB4 S100A6 CLEC2D RAN CLIC1 FCN1 C1orf122 PHB1 EEF1D PARP1 UROD HSPA5 ENG SLC25A3 CENPW ALDOA RPS27A IDH3G NUSAP1 TMEM179B PPT1 TOP2A C12orf57 COMT PSENEN CD7 PCNA ATP6V1F SLC7A7 MPEG1 BST2 SDCBP SRSF2 SNRPB2 UBB SMC2 NACA EEF2 MAD2L1 PRAM1 S100A8 ST6GALNAC4 SFT2D1 BBLN ERP44 MS4A6A CLEC2B OSTC RPS4Y1 PCLAF PSME2 SRP14 MMP9 CPVL TXN PSMA5 ICMT CDKN2C KIAA0930 XRCC6 LSM2 UXT DNAJA1 NPM1 HTATIP2 MTX1 MFSD12 GM2A TMEM147 SP140 RNF13 CDA HAVCR2 UBXN1 RHOH CD37 C1orf54 MIS18BP1 SCCPDH PPIA SCAMP2 EIF4A2 ATP5MC3 RPL23A TRAF3IP3 RPL41 PDCD10 GUK1 COMMD4 CRABP2 SLC11A1 POU2F2 HLA-DRB1 TWF2 CD14 OTOA GUSB TYROBP HCST HLA-B TUBA1C TPI1 NDUFS3 GAPDH CHCHD6 IGSF6 CTSS HINT1 COX6C DNMT1 ATP6V1A CYBB PSMC4 POLR2J3 FCGRT NUCKS1 BCAP31 MRAS USP1 HOMER3 IFITM2 DHFR PSMC3 PSMD8 MZT2A EIF4B ANXA5 RPS20 CD79B LGALS3 RAD21 PUF60 RRM1 NDUFB8 LTB PLAAT4 OSTF1 GNS PFN1 DCK RENBP HNRNPAB RAC2 HSP90B1 ESCO2 TMBIM6 NRGN EID1 GLB1 PARK7 CTSA ATP6V0B SET MPP1 FKBP1A RPL29 ASPM HADHB RPL21 RAB5C ATP5MF SDS B2M SPOCD1 TMEM59 TYMP HLA-DPB1 MDH1 PGK1 RRM2 MARCKS MVP AHNAK DDRGK1 APOBEC3G RPS19 HMGB1 CCT5 HSP90AB1 ATP5PD PSMA3 COXFA4L3 LDHB FN1 DECR1 CD63 RPL24 RAB32 FABP5 FYB1 XRCC5 PSAP RPS12 ITGB1BP1 RPL5 SLC38A6 AP1S2 RNH1 CYP1B1 ILK UBE2C SH3GLB1 EIF3H SIT1 PILRA LSM4 GLIPR2 RPL10 ZWINT SLC38A1 PSMA7 FOS TK1 HLA-DMA FDPS LGMN GASK1B FNIP2 FCGR1A SGO1 RPL15 LACC1 YIF1A ATP5PB LST1 EEF1A1 RPS8

Column: mmc2.xlsx-Filtered_markers-gene_id
Genes (906): FAM111A TCEAL4 COXFA4L3 TIMP2 CLSPN ZFP36L2 PLTP CCT4 GLA ZWINT ARPC3 MYBL2 RPL35A PRAM1 RPL7 MRPL21 ATP5F1C RPL22L1 CTSH HLA-E NUDT5 COXFA4 UBE2S FGR FCGRT FXYD5 GUSB COX5B CD9 NUSAP1 CDA RNH1 ARRB2 BIRC3 PSMC3 DTYMK RPS27 EEF1A1 BCL2A1 LYZ LITAF HP1BP3 MIS18BP1 PPIB NUPR1 PPP1CA FAH CORO1A LY96 SIRPA DNAJC8 RPL15 RPL5 OAS1 NUDT1 UROD PSMB7 ACOT13 CST3 EIF3G PCMT1 MDH1 ORMDL2 PILRA NDUFB6 MMP9 DDOST ATP5F1B RPL41 FOXM1 SAMSN1 DUT LMNA CDC25B UQCC2 LAMP1 CYP1B1 EIF3E ZDHHC12 TIMP1 GHITM PGK1 RPS7 ESD RPL14 RPS27A MRPL40 IL1RN C5AR1 MFSD12 CXCL16 SAP18 COMT SNRNP25 KPNA2 IDH2 RRM1 CARHSP1 PSMB5 RPL28 ADRM1 PSMB3 PSMB6 TRIR HCST HNRNPA3 APLP2 CACYBP ACAP1 IGSF6 OCIAD2 SKA2 FRG1 TACC3 GLIPR2 TMEM91 SOAT1 ESCO2 TSPO GNB4 CLCN7 TNFSF13B CKLF CALR UBTD1 CCL2 ITM2C DMXL2 LSM2 RPS13 RPL37A PSMD7 LIMS1 H4C3 ASAH1 NPL FADS1 S100A11 PCLAF ZNF706 CLEC2D HNRNPA2B1 RPL30 PSMD8 CYBA BRI3BP MGLL ERP29 PRC1 SVIP GPX1 NCAPD2 SSB GRN FABP5 SGK3 DUSP23 RAP2B SMCO4 TYROBP RPS29 KIF11 RPL11 TUBB4B RPS15A TNFRSF1A FCGR2A SPG21 MANF CKS2 FYB1 DHFR ATP5MF DUSP4 POMP RNF13 PTAFR OTOA RANBP1 CHCHD2 AP2S1 PARP1 SDHB HLA-DMA ID3 HNMT USP1 NUCKS1 CDKN2C RPS5 ATP5F1A HLA-A ALDH1A1 MAFB FN1 HSP90AB1 FKBP3 HTATIP2 IRAG2 SLCO2B1 HSPD1 PSMB1 TCF19 TMEM59 RPL27A CENPM ZEB2 RPL29 RBBP7 HLA-C CEBPA STAT1 NDUFB8 NTAN1 TALDO1 CD48 TOP2A LCP1 CD4 NCR3 PSMC4 SFT2D1 HEXB FTH1 ATF3 LRRC25 FNIP2 DUSP3 ASPM COPE CCDC88A CCL22 IDH3G PDCD4 BBLN S100A10 FCRL5 RPL36 EMC3 EIF3K RPS12 RPS16 RNASE6 EIF4B OSTC TK1 CCT7 FGL2 SH3BGRL3 RPS20 RPS21 CDK1 SPCS1 CENPX RPL13 PSME2 CAPZB SAT1 RABAC1 SH3BGRL FKBP1A ASF1B COMMD6 PLAAT4 NUCB2 RPL26 NEU1 TREM2 AURKB COPS6 MVP SCARB2 PPT1 FTL SET DRAM1 SRSF2 RPL31 PTMA SNX2 APOC1 GSN PDIA3 RPL36A BIRC5 SPCS2 TRAF3IP3 RHOH RHOC PSMA2 NANS PLAUR RPS4X CCR1 NDUFA9 RTN4 CREG1 RPS25 GPNMB DCK CIB1 EIF3F H2AX CSF1R MTSS1 IER3 CD63 OSBPL8 TIMMDC1 CD86 DAD1 MT2A LGALS1 TMEM50A RPL18 PSMA3 ARPC2 PSMC2 MTX1 UBASH3B STAB1 CCND1 UBB FCN1 SERPINB6 PDCD10 CD83 CYBB PSME1 FAM20C SGO1 SOD1 RAD21 ARL6IP5 PSMA4 SNRPD2 RPS6 CD74 CD37 LPL UXT TGFBI PSMB8 CENPW JAKMIP2 CENPF UBE2J1 DNAJB11 PABPC1 DECR1 SERF2 ANP32B RPL9 TMEM179B RPL10 PPA1 CCDC34 SEPTIN6 ILK ANXA4 CYCS FGD4 GMFG GLB1 NAP1L1 TYMS BLVRA ATP5PD CD14 NUMB H3-3B HSPA8 ARL6IP1 RPL38 RAD51AP1 FUCA1 AQP9 CD59 CCNF HNRNPR GASK1B SRP14 RBX1 ANLN FAU TUBA1B RPL34 SUCLG1 SLC25A3 FCMR RPLP1 GNS PRXL2A BSG DNAJC15 PNOC RPS11 COMMD1 CDKN3 S100A6 CLIC1 HAVCR2 TPT1 GSTP1 PRDX1 RPS19 SRSF3 RENBP PEBP1 FNDC3B ARPC5 RNF7 SLC11A1 ACTR3 IL4I1 TIMP3 GYPC UQCRC1 RPL10A RPL6 HLA-DQB1 ATP5PB TECR FOS PTTG1 RPL24 MFSD1 C1orf122 PCK2 PRDX4 HAMP YIF1A DHRS7 SDS SCPEP1 RPLP0 HMGN2 RPL18A CALM1 ALG5 EVL ARHGAP18 PCNA TXN UPP1 DBI MGST1 NCF1 SMIM14 RNASET2 CLTA AIF1 ENG DPP7 RPL37 P2RY6 EMC7 TMEM243 ATP6V1A EIF4A2 GLRX3 NDUFAB1 SLC25A6 GAA RRM2 NDUFS2 REEP5 RBM47 TMPO SMC1A CD7 PSMA1 NPM1 SDC3 RPS28 CD27 CTSC TMEM219 MGST2 ATP6V0E1 DYNLL1 ITM2B PRDX5 SNRPB2 CKAP4 HNRNPAB RPL19 AIMP1 BRCA1 LY86 TKT RPLP2 FEN1 RAB32 CD79A TMSB4X RPL7A LAMP2 NASP COX5A CYP27A1 EID1 PYCARD RNF130 GTF3A SPIB CD53 IL16 B2M ATP5F1E LCK EEF2 VPS28 TMEM147 BST2 PSAP PSENEN LDHB EEF1B2 SLC25A5 ATP6V1E1 ECHS1 TUBB CALM2 BCAS4 OAZ1 CFL1 NDUFC2 RPS9 FDPS PHB1 ANXA5 PLD3 TSC22D1 MPP1 LRP1 BCAT1 LY6E FIS1 MYDGF UQCRC2 DDRGK1 ACAT2 AKR1A1 NDUFB3 HMG20B SNRPB RHEB SNRPG SDCBP KIF20B ACP5 S100A9 RPS10 SRGN TXNL1 SEPTIN1 RHNO1 C21orf58 GPX4 CPVL RPS17 TMEM205 DEK TXNDC17 CENPK RPL8 HNRNPA1 STK4 H2AZ2 LMAN2 CSTB HINT1 SMC2 IMPDH2 LGALS3 BRI3 HADHB MGST3 LSM4 RIN2 CTSA NDUFB9 ZYX ITGAM C1QA SPOCD1 IFI6 MRAS ATP6V1B2 RPS4Y1 DNAJA1 SLC38A1 RIPOR2 PSMA5 XRCC6 LSM5 SHCBP1 HSD17B10 MYL6 MSR1 CENPN FBP1 HIF1A ARPC1B LPCAT2 NRGN BCAP31 SLC16A3 CYSTM1 AP1S2 HSP90AA1 CCR7 NUDC PSMB2 HMGB3 MYO1F EMP1 RPS19BP1 BLVRB NDUFB4 RNF181 MYL12A GET3 CD3D RPS2 HLA-DPA1 HSPA5 GAS7 SQOR GTSE1 CYC1 EIF3D ATP1B3 ENO1 S100A4 ATP5MC1 CCDC28B SELENOP TWF2 CTSL TIMM17A MRPL13 TNFRSF4 PEPD GSTO1 APOE TMBIM4 ICMT HLA-DRB1 DAB2 TYMP ATP1B1 CTSB MZT2A PLIN2 PHACTR1 TMEM208 XRCC5 HMGB2 TNFRSF18 SP140 NME1 VAT1 ASPHD1 HELLS TMBIM6 RNASE1 TSTD1 COPZ1 EIF3H FBL VKORC1 PUF60 RGCC ADH5 PDIA6 PLA2G7 MTCH2 RPL13A S100A8 ATP6V0B ROCK1 FCGR1A C1orf162 MARCKS UBC NAGK RPS14 RACK1 SLAMF8 ATP5MC3 NDUFS7 LGALS2 LILRB4 PSMD6 ATP6AP2 PSMC5 MKI67 RPL27 LAPTM4A RPS3A BTF3 FCER1G CSTA SPRED1 LGMN HLA-B CCNA2 GNG5 TPI1 SLC7A7 CD3E TMEM106C LIMD2 COX6C ZFP36L1 VAMP8 LEPROTL1 BARD1 ANXA2 RAB1A HEXA GM2A CCND2 REL NDUFS5 VIM ERP44 KCTD12 HLA-DRA PPIA NPC2 COMMD4 CRABP2 CHI3L1 NDUFS3 DNMT1 RAC2 RPL21 PBDC1 YBX1 RPL32 SIT1 CHCHD6 PLXDC2 SCCPDH C12orf57 CYTIP PKM RPL12 SGK1 PGAM1 NDUFV1 MNDA DNASE2 GSTK1 CCT8 ATP6V1F CD58 CLEC2B SLC38A6 RPS23 ITGB1BP1 PSMD4 CD68 RPN2 NDUFA12 TUBA1C MS4A1 CUTA RPS8 ATP6V0D1 TRAPPC4 GUK1 RTRAF RPS18 ARHGDIB UBXN1 SIL1 TSPAN4 OSTF1 RPS3 VPS29 MS4A6A ST6GALNAC4 MZT2B UBE2C ARHGAP24 NDUFB11 LRPAP1 LTB HMGB1 PSMA7 RPL35 SERPINA1 EIF3I SKP1 RPL3 FABP3 C3 RAB5C TNNI2 HMGN1 KIAA0930 RPL39 KPNB1 SMC4 SLC1A3 LYSET ATP6AP1 CTSZ FAM111B C1orf54 ATP6V1D POLR2G PDXK TNFAIP2 CSNK2B STMN1 CCT5 CD81 APOBEC3G FUCA2 SH3GLB1 RPL23A SSBP1 AHNAK GLUL SSR4 SCAMP2 ITGB2 POU2F2 CAPG PPP1R7 ATP5PO HLA-DQA1 RER1 PFN1 PRDX6 PLEK SERBP1 MAD2L1 EEF1D NACA RPSA ALDOA RPL4 SDSL IFITM2 MATK MPEG1 ATAD2 EMP3 HM13 H2AZ1 SAMHD1 GCHFR LIPA EGR2 HLA-DPB1 CTSS LACC1 HSP90B1 ACTB UBA52 CBR1 CKS1B CD52 HOMER3 MRPS6 LST1 SLC3A2 ANXA1 TPX2 CEP55 PSMB9 CENPU CTSD MYL12B CYFIP1 RALA CD79B ANP32E EIF3M GAPDH TMED10 CHMP2A TUBA1A ARPC5L PARK7 ACTG1 LSM3 MDH2 TNS3 HLA-DMB RPA3 RPL39L LAP3 HLA-DRB5 LSP1 MS4A4A RPS15 RAN SIVA1 VSIG4
